Paper: PMC9000009
Gene lists read by software from the paper's tables and supplementary files (Rummagene). Names were converted to human gene symbols, whatever the organism studied; row order is not kept.

Column: ijms-23-04058.nxml--Gene_Symbol
Caption: gradient boosting selected the best possible proteins (n = 40) to predict group association (**Table 1**)  Top 40 differentially expressed proteins between WERI-RB1 and WERI-ETOR cell lines detected by machine-learning algorithms (LASSO, elastic nets, random forests, extreme gradient boosting). Proteins are sorted according to their fold-change. Log fold-change > 0 represents a higher expression of the protein in the WERI-ETOR group. Significance was calculated using four commonly accepted methods in the literature (Welch t-test, limma, edgeR, DESeq2) and merged (meta.q-value)DHRS2S100A1KRT8NTMEPPK1AHNAKSEPTIN6TESDIAPH1GNPDA1CRLF3MEX3ACDH2TOP2BCDK6ATP2B1TOP2AGNAT2SERPINE2OCIAD2CAMK2DCTNNBIP1LMOD1ACBD7GDAP1L1PLIN2DPYSL3AMPHMAP2ATP1B1GNGT2CRXGAP43SH3BGRLTAGLN3ACAA2BASP1RCVRNMACROH2A2H1-5
Genes (40): ACAA2 ACBD7 AHNAK AMPH ATP1B1 ATP2B1 BASP1 CAMK2D CDH2 CDK6 CRLF3 CRX CTNNBIP1 DHRS2 DIAPH1 DPYSL3 EPPK1 GAP43 GDAP1L1 GNAT2 GNGT2 GNPDA1 H1-5 KRT8 LMOD1 MACROH2A2 MAP2 MEX3A NTM OCIAD2 PLIN2 RCVRN S100A1 SEPTIN6 SERPINE2 SH3BGRL TAGLN3 TES TOP2A TOP2B
